Paper: PMC7397308
Source: Rummagene, which extracts columns of genes from supplementary tables. Genes are given as human symbols even where the study used another organism, and not in the table's order.

Column: molecules-25-03119.nxml--Formulation
Caption: analysis, a transmittance test, and a dispersibility test to determine the optimal formulation, and **Table 1**  Composition of SSM self-nanoemulsifying drug delivery system (SNEDDS) formulations and the results of the dispersibility test, droplet size, polydispersity index (PDI), and transmittance (%)WaterF1F2F3F4F5F6F7F8F9F10F11F12F13
Genes (10): F5, F11, ATP5PF, F8, F7, F12, F9, F3, F10, F2
